Paper: PMC11811132 (part 3 of 6)
Source: Rummagene, which extracts columns of genes from supplementary tables. Genes are given as human symbols even where the study used another organism, and not in the table's order.

Column: 41598_2025_89334_MOESM5_ESM.xlsx-SOX3-fromNode
Genes (22): ABCB1 ABCG2 ACAN ALX4 AQP5 C16orf82 CRYBA1 CRYBG2 FIGNL2 KLHL14 LIM2 LIN28A LIN28B MMP25 NR6A1 PAX8 PCDH15 PRTG PTPN13 SFRP2 SLC5A4 SOX3

Column: 41598_2025_89334_MOESM5_ESM.xlsx-SOX3-toNode
Genes (9): SOX3 SPSB4 SSUH2 TRIM71 TSTD1 UGT3A2 VEPH1 WFDC2 ZBTB16

Column: 41598_2025_89334_MOESM5_ESM.xlsx-WNT3-fromNode
Genes (356): AADAT AAGAB AAR2 AARSD1 ACTMAP ADISSP ADNP AGBL5 AKAP1 ALG9 AMT ARID1A ARIH2 ARMC6 ARMC7 ASH2L ASXL1 ATP5PO AXIN1 BACC1 BAG6 BANP BCAS2 BCL7A BCORL1 BICRA BRD1 BRD2 BRD4 BRD8 BRPF3 C12orf43 C2CD3 CACTIN CAND1 CASKIN2 CBX1 CCDC22 CCDC97 CCNT2 CD2BP2 CDC25B CDC34 CDK11B CDK8 CDKN2AIP CELF1 CENPT CEP57 CEP89 CERK CHERP CHTOP CLDN12 CLK3 CLUH CNNM3 COIL COPG2 COPS7B COX5A CRAMP1 CRKL CROCC CSTF2T CUEDC1 CUL3 CWC25 CXXC1 DAPK1 DBN1 DCAF12 DDAH2 DDX28 DDX51 DENND10 DENR DGUOK DHTKD1 DHX30 DHX57 DIP2A DNAJA1 DOT1L DPF2 DPH7 DPP3 DPYSL4 DROSHA DYNC1LI1 EDC3 EDC4 EHMT2 EIF4ENIF1 EMSY ENOX2 EP400 ERG28 FAF1 FASN FBXL14 FIZ1 FUNDC1 GID8 GIGYF1 GLE1 GLOD4 GLYR1 GMEB2 GNB3 GOT2 GPATCH1 GPBP1 GPRASP3 GPS1 GPS2 GTF2A1 GTF2I GTF3C1 GTF3C4 HINFP HIRA HMG20A HNRNPA0 HNRNPUL2 HP1BP3 HPS4 HSP90AA1 HTATSF1 IFFO1 IFT54 IFT81 IGHMBP2 INIP INTS11 INTS15 JRK KAT7 KCTD17 KDM2B KDM4D KHDC4 KIF2A KMT5C KPNA3 KPTN LCMT2 LIN52 LRRC45 LTBP4 LUC7L2 LY6G5B LYPLA2 MAP2K7 MAPKAPK5 MARCKSL1 MARK2 MAZ MCPH1 MED24 MED28 MED4 MEN1 METTL2A MEX3A MFAP1 MIEF1 MKS1 MORF4L1 MRPL44 MRPS2 MRPS6 MSI1 MSL2 MSL3 MTA1 MTNAP1 MYEF2 NAA40 NAP1L4 NBPF11 NDOR1 NDUFB8 NDUFS3 NELFA NELFB NFYB NFYC NINL NIPBL NIPSNAP1 NKAPD1 NOP9 NRDE2 NSUN5 NSUN6 NUDC NUP133 NUP214 OFD1 OLA1 ORC3 OSBPL11 PAK2 PARP11 PARP16 PBRM1 PCBP2 PCF11 PCNT PDHA1 PELP1 PER1 PHAF1 PHC1 PHETA1 PHF12 PHF8 PLCG1 POGK POGZ POLR2E PPID PPIE PPP1R10 PPP1R8 PPP2CA PPP2R5E PPP5C PQBP1 PRCC PRDM4 PRDX2 PRMT7 PRPSAP1 PRR3 PTOV1 QRSL1 R3HDM1 RAD21 RAD51D RAF1 RANBP3 RANGAP1 RARS2 RBBP6 RBM10 RBM22 REPS1 REV1 REXO1 RFX7 RFXAP RHNO1 RIOX1 RNF122 RNF214 RNF44 RNF8 RPP21 RTEL1 RTF1 RTL8A SAFB2 SAP130 SCD SEMA4C SENP3 SETD1A SETD6 SF3A2 SF3B2 SFMBT1 SFSWAP SGF29 SLC19A2 SLC25A17 SLC25A22 SLC36A4 SLC45A4 SMARCA1 SMARCA4 SMARCAD1 SMYD5 SNAPC4 SPAG7 SPATA33 SPATS2 SPECC1L SRGAP2 SRP72 SRRD SSBP3 ST6GAL1 STAG1 STARD7 STK39 STRAP SUDS3 SUGP1 SUMO3 SYMPK TAF1C TAF6 TAF6L TARS2 TBC1D13 TBC1D16 TBC1D7 TBCE TBP TBPL1 TDRD3 TDRKH TELO2 TENT4A TFIP11 TFPT THUMPD3 TLK2 TMEM201 TMEM203 TNPO3 TNRC6A TOR2A TRAP1 TRIM13 TRIM27 TRMT10B TRMT1L TRRAP TSEN2 TSPAN14 TTLL12 TUT4 UBAP2 UBAP2L UBE2D2 UBE2O UBIAD1 UBLCP1 UBQLN4 UBTF UCK1 UCKL1 UPF3B URI1 USP42 USPL1 VANGL2 VASH1 VPS72 WDR33 WDR59 WDR73 WNT3

Column: 41598_2025_89334_MOESM5_ESM.xlsx-WNT3-toNode
Genes (38): WNT3 XPO7 YJU2 YLPM1 YTHDC1 YY1 ZBED5 ZBTB12 ZBTB14 ZBTB34 ZC3H11A ZC3H13 ZC3H4 ZC3H8 ZC4H2 ZMYM4 ZNF134 ZNF202 ZNF326 ZNF384 ZNF48 ZNF567 ZNF589 ZNF618 ZNF628 ZNF638 ZNF646 ZNF664 ZNF689 ZNF740 ZNF76 ZNF784 ZNF787 ZNF839 ZNHIT3 ZSCAN21 ZSCAN29 ZXDC

Column: 41598_2025_89334_MOESM5_ESM.xlsx-WNT8B-fromNode
Genes (16): ABCC8 CNTN2 CUX2 DISP3 KCNK10 LMX1B OLFM1 PDE1B PHOX2B PRMT8 RTN2 SATB1 SCG5 SEZ6L SMTNL2 WNT7B

Column: 41598_2025_89334_MOESM5_ESM.xlsx-NRXN1-toNode
Genes (988): ABCA9 ACSBG1 ANKRD36 ANKRD36B ANO5 ARK2C ATP8B4 BHLHE23 BLTP3B CCDC144A CCDC62 CCSER1 CHRNA6 EML6 FAM171B FAT3 KLB L3MBTL4 LIN7C MTCL2 MTCL3 MYO18A NFIB NRXN1 NRXN2 NRXN3 NSG1 NSG2 NT5C1A NT5M NTN3 NUDT10 NUDT11 NUDT3 NUTM2B NUTM2F NWD2 NXPH1 NXPH3 NYAP1 NYAP2 OC90 OCM OGDHL OIT3 OLFM2 OLFM3 OLFM4 OMG ONECUT2 OPA1 OPCML OPHN1 OPN1SW OPRL1 OPRM1 OR10H1 OR10Z1 OR13A1 OR1D2 OR1F1 OR2AG2 OR52I1 ORC4 OTOA OTOF OTOL1 OTUD7A OVGP1 OVOL1 P2RX3 P2RX5 PABPC1L2A PABPC1L2B PABPC5 PABPN1L PACS2 PACSIN1 PAFAH1B1 PAG1 PAIP2B PAK3 PAK5 PAK6 PANK3 PARD6A PARP6 PATJ PAX1 PBX1 PBX3 PBX4 PCBP4 PCDH10 PCDH11X PCDH11Y PCDH17 PCDH7 PCDH9 PCDHA2 PCDHA4 PCDHA7 PCDHA8 PCDHB6 PCLO PCSK1 PCSK2 PCYT1B PDE10A PDE4A PDE4C PDE4D PDE7B PDIA2 PDIK1L PDYN PDZD4 PDZD7 PDZD9 PDZRN4 PEG10 PELI3 PENK PERM1 PFKFB1 PGM2L1 PHACTR1 PHACTR3 PHYHIP PI15 PIANP PICK1 PID1 PIGX PIK3R1 PIK3R3 PIP4K2B PIP5KL1 PITHD1 PITPNC1 PITPNM1 PIWIL2 PJA1 PKD1L1 PKHD1L1 PKIA PKLR PKP3 PLA2G4B PLCH2 PLCL1 PLCL2 PLCXD2 PLD6 PLEKHA1 PLGLB1 PLIN1 PLIN4 PLK5 PLPP3 PLPPR1 PLPPR3 PLPPR4 PLPPR5 PLXDC1 PLXNA4 PLXNC1 PMS2 PNCK PNLDC1 PNMA2 PNMA3 PNMA5 PNMA6A PNMA6F PNMA8A PNMA8B PNMA8C PNMT PNPLA1 PNPLA5 PODXL2 POLB POMC POTEI POTEM POU3F1 POU4F3 POU6F1 POU6F2 PPARGC1A PPFIA2 PPFIA3 PPM1J PPM1L PPP1R12B PPP1R13B PPP1R1A PPP1R26 PPP1R3F PPP1R9A PPP2R2B PPP2R2C PPP2R3A PPP2R5B PPP3CB PRAM1 PRDM8 PRH1 PRICKLE4 PRKACB PRKAR1B PRKAR2B PRKCB PRKCE PRKCG PRKCZ PRKG2 PROC PROK1 PROM2 PRR18 PRR36 PRR4 PRR5-ARHGAP8 PRRG4 PRRT1 PRRT2 PRRT4 PRSS3 PRSS36 PRSS8 PSD PSD2 PSEN2 PTCH2 PTCHD1 PTGDR2 PTGES3L PTPN4 PTPN5 PTPRH PTPRN PTPRN2 PTPRR PTPRS PTS PURG PYDC1 PYGO1 PYY QRICH2 R3HDM2 RAB11FIP2 RAB11FIP4 RAB15 RAB25 RAB26 RAB33A RAB39B RAB3A RAB3B RAB3C RAB40A RAB44 RAB6B RAB6C RAB6D RAB9B RABEP1 RABGAP1L RAC3 RAD51AP2 RAD9B RADIL RADX RALGAPA1 RALGPS1 RALYL RAMP2 RANBP6 RAP1GAP RAP1GAP2 RAP2A RAPGEF1 RAPGEF4 RASA4 RASA4B RASAL1 RASAL3 RASD2 RASGEF1B RASGEF1C RASGRF1 RASGRP1 RASGRP2 RASSF10 RBFOX2 RBFOX3 RBM11 RBM44 RBP4 RBP5 RBSN RCAN2 RCBTB2 RDH12 RDH16 REEP1 RELL2 REM2 REPS2 REV3L RFK RFPL2 RFPL3 RFX3 RGMA RGMB RGPD2 RGPD3 RGS17 RGS7 RGS7BP RGS8 RGS9BP RHBDL3 RHCG RHOT1 RHOU RIC3 RICTOR RIMBP2 RIMKLA RIMS1 RIMS2 RIMS3 RIMS4 RIPPLY2 RIT2 RLF RLIM RND1 RND2 RND3 RNF103-CHMP3 RNF112 RNF152 RNF157 RNF180 RNF19B RNF208 RNF227 RNF39 ROBO1 ROBO2 RPAP2 RPP25 RPRD1A RPRM RPS6KA6 RPS6KL1 RSBN1 RSPH10B RTBDN RTL1 RTL9 RTN1 RTN4R RTN4RL1 RTN4RL2 RTP1 RTP5 RUBCNL RUFY3 RUNDC3A RUNDC3B RUNX1T1 RYR1 RYR2 RYR3 SAMD10 SAMD12 SAMD14 SARM1 SATL1 SAXO5 SBF1 SBK1 SCAI SCAMP1 SCAMP5 SCAND3 SCAPER SCD5 SCG2 SCG3 SCML4 SCN1A SCN2A SCN3A SCN3B SCN4A SCN7A SCNN1B SCNN1G SCRT1 SCTR SDCBP2 SDR16C5 SDR9C7 SEC11C SEC14L5 SEC31B SEC61A2 SEMA3F SEMA4A SEMA6B SEMA6C SEPTIN1 SEPTIN12 SEPTIN3 SEPTIN4 SEPTIN5 SEPTIN6 SERINC4 SERP2 SERPINF2 SERPINI1 SERPINI2 SERTM2 SETBP1 SEZ6 SEZ6L2 SFMBT2 SFRP5 SFTPA2 SFTPD SGCZ SGIP1 SGK2 SGSM1 SH2B2 SH2D3C SH2D4B SH2D5 SH3GL2 SH3GL3 SHANK1 SHANK2 SHANK3 SHD SHF SHISA7 SHISAL1 SHISAL2A SHROOM2 SHTN1 SIAH3 SIDT1 SIGLEC1 SLA2 SLC10A4 SLC10A5 SLC12A1 SLC12A5 SLC12A6 SLC16A14 SLC17A6 SLC17A7 SLC17A8 SLC18B1 SLC1A1 SLC1A4 SLC22A1 SLC22A13 SLC22A14 SLC22A7 SLC24A3 SLC24A4 SLC25A14 SLC25A25 SLC25A27 SLC25A36 SLC25A41 SLC27A2 SLC2A13 SLC30A10 SLC32A1 SLC34A2 SLC35E2B SLC35F1 SLC35F4 SLC35G5 SLC37A1 SLC39A2 SLC39A4 SLC45A2 SLC4A10 SLC4A3 SLC4A5 SLC4A8 SLC5A2 SLC5A7 SLC6A1 SLC6A11 SLC6A12 SLC6A15 SLC6A20 SLC6A7 SLC7A14 SLC7A4 SLC7A9 SLC8A2 SLC8A3 SLC9A6 SLC9B2 SLC9C2 SLCO5A1 SLFNL1 SLIT1 SLITRK1 SLITRK2 SLITRK3 SLITRK4 SLITRK5 SLX4IP SMAP2 SMARCD3 SMIM10L2A SMIM10L2B SMIM13 SMIM17 SMIM18 SMIM32 SMIM38 SMIM8 SMPD3 SMYD1 SNAP25 SNAP91 SNCAIP SNCB SNCG SNORC SNPH SNX10 SNX22 SNX30 SNX32 SNX4 SOBP SOCS7 SOWAHA SOWAHD SOX14 SOX4 SP4 SP7 SPAG4 SPAST SPATA25 SPDEF SPDYE1 SPDYE16 SPDYE18 SPDYE2 SPDYE8 SPIN1 SPIN3 SPINT1 SPINT2 SPIRE2 SPNS2 SPOCK3 SPPL2C SPTB SPTBN2 SPTBN4 SRCIN1 SRGAP3 SRPK3 SRRM3 SRRM4 SRSF12 SS18L1 SSBP2 SSTR1 SSTR2 SSTR3 ST18 ST20-MTHFS ST3GAL5 ST3GAL6 ST6GAL2 ST8SIA1 ST8SIA2 ST8SIA3 ST8SIA6 STAT4 STAU2 STC1 STH STK31 STK32A STK32B STKLD1 STMN2 STMN3 STMN4 STOX2 STRBP STRC STRIP1 STUM STX1A STX1B STXBP1 STXBP5L STYK1 SULT4A1 SUSD4 SV2A SV2B SVOP SYCP2L SYN1 SYN2 SYN3 SYNGR1 SYNGR3 SYP SYT1 SYT13 SYT16 SYT3 SYT4 SYT5 SYT7 SYT9 TAB3 TAC1 TACR3 TAFA1 TAFA2 TAL1 TAOK3 TAS1R3 TAS2R14 TAS2R4 TAS2R5 TBC1D12 TBC1D14 TBC1D24 TBC1D30 TBC1D8 TBC1D9 TBCC TBX6 TCAP TCEAL2 TCEAL5 TCEAL6 TCEAL7 TCF20 TCHH TDRD12 TDRD6 TECTA TECTB TENM1 TENT4B TERF2IP TESK1 TEX38 TFPI TFR2 TGM1 THAP2 THBS4 THSD7A TIGD3 TIGIT TLCD3B TLR10 TLR9 TLX1 TM2D3 TMC2 TMCC2 TMCC3 TMEFF1 TMEFF2 TMEM130 TMEM139 TMEM143 TMEM145 TMEM14A TMEM150C TMEM151A TMEM151B TMEM161B TMEM170B TMEM179 TMEM191C TMEM196 TMEM229A TMEM240 TMEM266 TMEM271 TMEM272 TMEM35A TMEM63C TMEM74 TMEM74B TMEM91 TMOD2 TMTC4 TNKS TNNI1 TNNT1 TNR TNRC6C TNXB TOMM40L TPO TPTE2 TPTEP2-CSNK1E TRAPPC2 TRAPPC3L TRAPPC9 TRHR TRIM2 TRIM23 TRIM3 TRIM36 TRIM37 TRIM46 TRIM47 TRIM49 TRIM66 TRIM67 TRIM7 TRIM72 TRIM9 TRIO TRMT9B TRO TRPC5 TRPC7 TRPM2 TRPM3 TRPM6 TRPV1 TRPV6 TRUB1 TSHZ2 TSPAN13 TSPAN7 TSPOAP1 TSPYL4 TTBK1 TTBK2 TTC3 TTC39A TTC9 TTC9B TTLL13 TTN TTYH1 TTYH2 TUB TUBA1A TUBA8 TUBB2A TUBB2B TUBB3 TUBB4A TULP4 TXNDC16 UBAP1L UBASH3B UBE2QL1 UBXN10 UBXN2B ULK2 UNC119 UNC13A UNC13C UNC5A UNC5D UNC79 UNC80 UROC1 USH1G USP11 USP27X USP31 USP35 USP43 USP6 UTP14C VAMP2 VASH2 VAT1L VHL VHLL VMA21 VMO1 VPS33B VPS37D VPS50 VPS9D1 VSNL1 VSTM2A VSTM2B VSTM2L VSX1 VSX2 VWA5B2 VWC2 VWC2L WDR17 WDR37 WDR47 WDR7 WDR97 WEE2 WFDC5 WNK2 WNK3 WNT10B WNT4 WNT7A WNT8A WSB2 XK XKR4 XKR7 YBX2 YIPF7 YJEFN3 YPEL1 YWHAG YWHAH ZBTB11 ZBTB3 ZBTB37 ZBTB44 ZBTB46 ZBTB6 ZBTB8B ZC2HC1A ZC3H12C ZC3H6 ZCCHC12 ZCCHC18 ZDHHC11B ZDHHC17 ZDHHC21 ZDHHC22 ZDHHC23 ZFP1 ZFP14 ZFP2 ZFP28 ZFP30 ZFP37 ZFP69 ZFP82 ZFR2 ZFYVE9 ZG16 ZGLP1 ZMIZ1 ZMIZ2 ZNF10 ZNF112 ZNF133 ZNF136 ZNF14 ZNF157 ZNF165 ZNF177 ZNF189 ZNF229 ZNF23 ZNF25 ZNF250 ZNF283 ZNF284 ZNF285 ZNF292 ZNF296 ZNF30 ZNF304 ZNF324 ZNF324B ZNF329 ZNF33A ZNF33B ZNF34 ZNF347 ZNF382 ZNF385B ZNF385C ZNF397 ZNF398 ZNF417 ZNF418 ZNF420 ZNF428 ZNF429 ZNF445 ZNF454 ZNF461 ZNF467 ZNF471 ZNF484 ZNF490 ZNF491 ZNF492 ZNF493 ZNF501 ZNF506 ZNF510 ZNF512 ZNF521 ZNF527 ZNF528 ZNF534 ZNF536 ZNF540 ZNF546 ZNF547 ZNF554 ZNF555 ZNF559-ZNF177 ZNF568 ZNF570 ZNF571 ZNF573 ZNF578 ZNF583 ZNF606 ZNF608 ZNF611 ZNF613 ZNF624 ZNF627 ZNF630 ZNF641 ZNF652 ZNF653 ZNF667 ZNF675 ZNF697 ZNF704 ZNF709 ZNF711 ZNF713 ZNF737 ZNF761 ZNF765 ZNF770 ZNF771 ZNF772 ZNF776 ZNF782 ZNF793 ZNF8 ZNF804B ZNF821 ZNF835 ZNF836 ZNF84 ZNF845 ZNF853 ZNF879 ZNF883 ZNRF1 ZNRF4 ZRANB1 ZSCAN23 ZSWIM2 ZSWIM5 ZXDB ZYG11B

Column: 41598_2025_89334_MOESM5_ESM.xlsx-PHOX2B-fromNode
Genes (152): ABCC8 ADCY1 ALDH1A1 ANKRD30B ARHGAP4 ASIC2 ATP2A3 BARHL2 BCL11A BCL11B BEAN1 BHLHE22 BIK BMP8A C10orf53 C1orf116 CA8 CACNA1A CACNA1G CACNG3 CALB2 CALCR CAPN8 CARTPT CBLN1 CCDC198 CCKAR CD163 CD163L1 CD83 CDH12 CDH9 CES5A CHRNA3 CHRNB4 CLDN5 CLEC2L CLUL1 CNDP1 CNTN2 COLEC10 CPLX2 CPLX3 CPLX4 CSMD2 CUX2 CYP1A1 CYP4A11 DAB1 DBH DGKK DISP3 DLK1 DRAXIN DRC11L DSCAML1 DUSP2 EBF1 EBF2 EBF3 EPCAM ESPN ESRRB ESYT3 ETNPPL EYA2 EZHIP FADS6 FAM43B FAM78B FCGR1A FFAR4 FGF3 GC GDF1 GFRAL GJD3 GNAT3 GPR12 GPR26 GPRC6A GRIN1 GRIN2C GRM8 GUCY2C HAS1 HPCA HS3ST2 HS6ST3 HSD17B2 IGSF21 IL12RB2 INSM2 IRAG1 IRX4 ISLR2 KANK3 KCNA5 KCNIP3 KCNK10 KCNN1 KCNN2 KCNT1 KCTD19 KIRREL2 KITLG KLK10 KRT77 LBX1 LCE1E LCP2 LINGO3 LMX1A LMX1B MAB21L1 MC5R MLXIPL MROH2A MS4A3 MUC3A MYOM2 NDRG4 NEUROD1 NEUROD2 NEUROD4 NEUROD6 NEUROG2 NHLH1 NIBAN3 NLRC3 NOS1 NPHS1 NPIPA8 NPIPB15 NPPC NR1I2 NTSR1 NXPH4 OBSCN OLFM1 OR2K2 P2RY8 PAX2 PAX3 PCDH8 PCP4 PCP4L1 PDE1B PDE2A PHF24 PHOX2B SPMIP1

Column: 41598_2025_89334_MOESM5_ESM.xlsx-PHOX2B-toNode
Genes (77): PHOX2B PITPNM3 PLA2G7 PLSCR5 POU4F1 POU4F2 PPEF1 PRDM13 PRLHR PRMT8 PROKR1 PRSS27 PTF1A PTGER3 RBFOX1 RELN RHOV ROBO3 ROPN1B RORA RORB RSPO1 RSPO2 RSPO3 RSPO4 RTN2 SATB1 SCARA5 SCEL SCG5 SCGB2B2 SCRT2 SEZ6L SH2D3A SHISA6 SHISAL2B SIX2 SKOR1 SKOR2 SLC18A2 SLC1A6 SLC25A31 SLC30A3 SLC35F3 SLC6A17 SLC6A2 SMIM24 SMKR1 SMTNL2 SPHKAP SRL SST SYCP3 TBC1D3 TDRD5 TFAP2A TFAP2B TFAP2D TH THSD7B TKTL1 TLX3 TMC3 TNFRSF4 TNMD TNNI3 TRH TRPC3 UNCX VAV1 VIPR2 VIT WFIKKN2 WNT7B WNT8B ZIC3 ZNF804A

Column: 41598_2025_89334_MOESM5_ESM.xlsx-CDKL5-toNode
Genes (1538): ACSBG1 ARK2C BLTP1 BLTP3B BRD10 CDKL5 CDKN1B CDKN2D CDS1 CDYL2 CEACAM19 CEBPA CELF3 CELF4 CELF5 CELF6 CELSR3 CEND1 CEP170 CEP97 CERS3 CERS6 CES4A CFAP97D1 CFTR CGREF1 CHADL CHCHD6 CHD2 CHD5 CHD9 CHGA CHGB CHN2 CHRM2 CHRM3 CHRNA4 CHRNB2 CHST1 CHST8 CKMT1A CKMT1B CLASP2 CLCN4 CLCN6 CLDN9 CLIC2 CLSTN3 CLVS1 CLVS2 CMIP CNGB1 CNKSR1 CNKSR2 CNNM1 CNR1 CNRIP1 CNTN1 CNTN3 CNTN5 CNTNAP2 CNTNAP4 CNTNAP5 COL11A2 COL28A1 COL7A1 COX18 COX6B2 CPEB3 CPLANE1 CPNE5 CPNE7 CRACD CREG2 CRHR1 CRMP1 CRTAC1 CRTC1 CRY2 CRYGA CSMD1 CSMD3 CSPG5 CSRNP2 CSRNP3 CTC1 CTIF CTNND2 CTSS CTTNBP2 CTU1 CTXN2 CTXN3 CXCL10 CXXC4 CYBB CYFIP2 CYP24A1 CYP26B1 CYP2D6 CYP2D7 CYP4A22 CYP4X1 CYP4Z1 CYRIA CYSRT1 DAAM1 DACH1 DACH2 DACT3 DCAF12L2 DCLK2 DCLK3 DCTN4 DCX DDC DDX25 DDX6 DENND1B DENND5B DENND6B DGAT2 DGCR6 DGKD DGKE DGKG DGKI DHDH DHH DHRS13 DIPK1C DIRAS1 DIRAS2 DISP2 DLG2 DLG4 DLGAP2 DLGAP3 DLK2 DLL4 DMRTC1B DMTN DMXL2 DNAH10 DNAJB5 DNAJC12 DNAJC18 DNAJC27 DNAJC5 DNAJC6 DNASE1 DNASE1L2 DNER DNM1 DNM3 DOC2A DOC2B DOCK3 DOCK4 DOK4 DOK6 DOP1A DPF1 DPP10 DPY19L2 DPYSL2 DRD1 DRD2 DRD5 DRP2 DSCAM DTNB DTX1 DTX3 DUSP19 DUSP26 DUSP8 DUSP9 DZIP1 DZIP3 EEF1A2 EEF1AKMT4-ECE2 EFCAB5 EFNA2 EFNA3 EFNB3 EFR3B EGF EID2B EIF4E1B ELAPOR1 ELAVL2 ELAVL3 ELAVL4 ELF3 ELFN2 ELMO1 ELOVL4 ELOVL7 EML5 ENC1 ENDOG ENDOV ENHO ENO2 EPB41L4B EPHA10 EPHA4 EPHA5 EPHA6 EPHA7 EPHA8 EPHB1 EPHB6 EPM2AIP1 EPPK1 ERC2 ERFL ERICH5 ESRRG ETFB ETNK2 EVI5L EVL EVX2 EXD1 F12 FAAH FAAH2 FAIM2 FAM110B FAM117B FAM124A FAM131B FAM131C FAM133A FAM149A FAM163A FAM169A FAM171A2 FAM185A FAM219A FAM222A FAM228A FAM234B FAM241B FAXC FBLL1 FBXL16 FBXL20 FBXO2 FBXO21 FBXO27 FBXO30 FBXO41 FBXW10 FCHO1 FCHSD2 FCRLB FEM1B FGD1 FGD2 FGD4 FGF13 FGF17 FGF9 FHDC1 FIG4 FKBP1B FLRT1 FNBP1L FNDC10 FNDC5 FNDC9 FOXD4 FOXD4L1 FOXD4L4 FOXD4L5 FOXD4L6 FOXO6 FRAT1 FRMPD1 FRMPD4 FRRS1L FRS3 FRY FSD1 FSD1L FSD2 FSIP2 FSTL4 FSTL5 FUT1 FUT5 FUT7 FUT9 FXYD1 FXYD6-FXYD2 FXYD7 GAB2 GABBR1 GABBR2 GABRA2 GABRA5 GABRB1 GABRB3 GABRG1 GABRG2 GAD1 GADL1 GALNT13 GALNT8 GALNT9 GALNTL6 GALR1 GAP43 GARIN5A GARNL3 GCNA GCNT3 GDAP1 GDAP1L1 GDF9 GDI1 GDPD1 GFOD1 GFOD2 GFY GIPC2 GIT1 GJC2 GJD2 GK5 GLB1L3 GLIS1 GLRA1 GLRA2 GLRA3 GLRB GLS2 GMIP GNAI1 GNAL GNAO1 GNAQ GNAZ GNG13 GNG2 GNG3 GOLGA6L2 GOLGA6L4 GOLGA7B GOLT1A GP1BB GPC2 GPC5 GPHN GPLD1 GPR137C GPR139 GPR149 GPR151 GPR156 GPR173 GPR22 GPR27 GPR35 GPR37L1 GPR45 GPR52 GPR61 GPR85 GPR88 GPRASP2 GPRIN1 GPRIN2 GPRIN3 GPSM1 GRAMD1B GREM2 GRHL1 GRIA2 GRID2 GRID2IP GRIK1 GRIK2 GRIN2B GRIN2D GRIN3A GRIP1 GRIP2 GRK4 GRM1 GRM2 GRM4 GRM5 GRM7 GSC2 GSTA4 GUCA1B GUCY1A2 GUCY1B1 GVQW3 H2AC25 HAP1 HAPLN2 HCN2 HCN3 HCN4 HCRTR1 HCRTR2 HDAC4 HDGFL3 HEATR4 HEATR5B HECA HECTD4 HECW1 HECW2 HERC1 HERC3 HES2 HES7 HEXIM2 HGFAC HID1 HINT3 HIP1R HK3 HMGCLL1 HOOK1 HOOK2 HPCAL1 HPCAL4 HPGD HRH3 HS3ST4 HS3ST5 HS6ST2 HSDL1 HSF4 HSFX1 HSFY1 HSPA12A HTR1B HTR1E HTR2C HTR4 HTR5A HTR6 HYCC2 ICA1L IFIT5 IGFALS IGLON5 IGSF10 IGSF22 IGSF3 IL10RA IL1RAPL1 IL1RAPL2 IMPG2 INA INO80D INPP5J INSR INSYN1 INSYN2A IPMK IQCE IQCN IQSEC1 IQSEC3 IRF5 IRGQ IRS4 IRX5 ITGA2B ITIH4 JAG2 JAK2 JAKMIP1 JAKMIP2 JAKMIP3 JPH3 JPH4 KALRN KANTR KAT6B KBTBD11 KBTBD6 KBTBD7 KCNA2 KCNA3 KCNAB1 KCNAB2 KCNB1 KCNB2 KCNC1 KCNC2 KCNC3 KCNC4 KCND2 KCNH2 KCNH4 KCNH5 KCNH6 KCNH7 KCNH8 KCNIP1 KCNIP4 KCNJ10 KCNJ11 KCNJ3 KCNJ9 KCNK12 KCNK3 KCNK9 KCNMB2 KCNMB4 KCNQ3 KCNS2 KCNV1 KCTD13 KCTD16 KCTD2 KCTD7 KCTD8 KHDC3L KHDRBS2 KHK KIAA0408 KIAA0513 KIAA0825 KIAA0930 KIAA1549L KIF1A KIF1B KIF21B KIF26B KIF3A KIF3C KIF5A KIF5C KIFC2 KIRREL3 KIT KLC1 KLC3 KLF12 KLF15 KLHDC10 KLHL1 KLHL12 KLHL13 KLHL2 KLHL22 KLHL25 KLHL32 KLHL35 KLHL41 KPNA5 KRABD2 KRT222 KSR2 L3MBTL1 LANCL2 LANCL3 LBH LEFTY1 LETM2 LGI3 LGI4 LHFPL4 LHFPL5 LHX1 LHX5 LHX9 LIN7A LIN7B LINGO1 LINGO2 LMBR1 LMBR1L LMO1 LMO3 LMTK3 LNX1 LONRF2 LONRF3 LPA LPCAT4 LRATD1 LRCH2 LRFN1 LRFN2 LRFN4 LRFN5 LRP11 LRP3 LRRC24 LRRC26 LRRC37B LRRC4C LRRC56 LRRC66 LRRC73 LRRD1 LRRK2 LRRTM1 LRRTM2 LRRTM4 LRTM2 LSAMP LSM11 LSMEM1 LUZP2 LVRN LYPD5 LYSMD1 LZTS3 M1AP MADD MAGEC3 MAGED4B MAGEE1 MAGEL2 MAL2 MANEAL MAP1B MAP2 MAP3K10 MAP3K21 MAP3K9 MAP6 MAP7D2 MAPK13 MAPK4 MAPK8 MAPK8IP1 MAPK8IP2 MAPK8IP3 MAPK9 MAPKBP1 MAPRE3 MAPT MARCHF1 MARCHF11 MARCHF4 MARK1 MARK4 MAST1 MAST2 MATCAP1 MATCAP2 MATK MB21D2 MBLAC2 MC4R MCF2 MCF2L MCF2L2 MDGA2 MESP1 MFSD6 MGAM2 MGAT3 MGAT4A MGAT4C MGAT5B MIA MICU3 MINAR1 MINAR2 MISP MKRN1 MKRN3 MLLT11 MMD2 MMP24 MOAP1 MORC3 MORN1 MORN4 MPP2 MPP3 MPPED2 MPV17L MRFAP1L1 MSANTD1 MSANTD3-TMEFF1 MSANTD4 MTCL2 MTCL3 MTMR7 MTMR9 MTSS1 MTURN MTUS2 MVB12B MYADML2 MYCBP2 MYH7 MYO15A MYO16 MYO18A MYO18B MYO5A MYO7A MYO9A MYT1 MYT1L N4BP3 NAA30 NACAD NALF2 NANOS1 NANOS3 NAP1L2 NAP1L3 NAP1L5 NAPB NAPG NAT16 NAV3 NBEA NBPF20 NCAM1 NCAM2 NCAN NCR3LG1 NDST3 NDST4 NDUFA5 NEB NECAP1 NEGR1 NEURL1 NEXMIF NFIL3 NGB NGEF NGRN NHLH2 NKAIN2 NKPD1 NLGN3 NLRP3 NMBR NMNAT2 NOL4 NOVA1 NOVA2 NOXO1 NPAS3 NPBWR1 NPFFR2 NPIPB7 NPIPB9 NPM2 NPTX1 NPTXR NR2E3 NREP NRG2 NRG3 NRN1 NRXN1 NRXN2 NRXN3 NSG1 NSG2 NT5C1A NT5M NUDT10 NUDT11 NUDT3 NUTM2B NUTM2F NWD2 NXPH1 NXPH3 NYAP1 NYAP2 OCM OLFM2 OLFM3 OLFM4 ONECUT2 OPCML OPHN1 OPN1SW OPRL1 OPRM1 OR13A1 OR1F1 ORC4 OTOA OTOL1 OTUD7A OVGP1 P2RX3 P2RX5 PABPC1L2A PABPC1L2B PACS2 PACSIN1 PAFAH1B1 PAG1 PAIP2B PAK3 PAK5 PAK6 PARD6A PARP6 PATJ PBX3 PBX4 PCBP4 PCDH10 PCDH11X PCDH11Y PCDH17 PCDH7 PCDHA2 PCDHA4 PCDHA8 PCDHB6 PCLO PCSK1 PCSK2 PDE4A PDE4C PDE4D PDIA2 PDIK1L PDZD4 PDZD7 PDZRN4 PEG10 PELI3 PENK PGM2L1 PHACTR1 PHACTR3 PHYHIP PIANP PICK1 PID1 PIK3R1 PIK3R3 PIP4K2B PIP5KL1 PITHD1 PITPNC1 PITPNM1 PIWIL2 PJA1 PKD1L1 PKIA PLA2G4B PLCH2 PLCL1 PLCL2 PLCXD2 PLEKHA1 PLGLB1 PLK5 PLPP3 PLPPR1 PLPPR3 PLPPR4 PLPPR5 PLXDC1 PLXNA4 PLXNC1 PMS2 PNCK PNLDC1 PNMA3 PNMA5 PNMA6A PNMA6F PNMA8A PNMA8B PNMA8C PNPLA5 PODXL2 POLB POU4F3 POU6F1 POU6F2 PPARGC1A PPFIA2 PPFIA3 PPM1J PPM1L PPP1R12B PPP1R13B PPP1R1A PPP1R26 PPP1R3F PPP1R9A PPP2R2B PPP2R2C PPP2R3A PPP2R5B PPP3CB PRDM8 PRH1 PRICKLE4 PRKACB PRKAR1B PRKAR2B PRKCB PRKCE PRKCG PRKCZ PROC PROM2 PRR36 PRR5-ARHGAP8 PRRT1 PRRT2 PRRT4 PRSS3 PSD PSD2 PSEN2 PTCH2 PTCHD1 PTGES3L PTPN4 PTPN5 PTPRH PTPRN PTPRR PTPRS PURG PYGO1 QRICH2 R3HDM2 RAB11FIP2 RAB11FIP4 RAB15 RAB26 RAB33A RAB39B RAB3A RAB3B RAB3C RAB40A RAB6B RAB6C RAB6D RAB9B RABEP1 RABGAP1L RAC3 RADIL RALGAPA1 RALGPS1 RALYL RANBP6 RAP1GAP RAP1GAP2 RAP2A RAPGEF1 RAPGEF4 RASA4 RASA4B RASAL1 RASAL3 RASD2 RASGEF1B RASGEF1C RASGRF1 RASGRP1 RASGRP2 RASSF10 RBFOX2 RBFOX3 RBM11 RBP4 RBSN RCAN2 RDH12 REEP1 RELL2 REM2 REPS2 REV3L RFK RFPL2 RFPL3 RGMA RGMB RGPD2 RGS17 RGS7 RGS7BP RGS8 RGS9BP RHBDL3 RHCG RHOT1 RHOU RIC3 RICTOR RIMBP2 RIMKLA RIMS1 RIMS2 RIMS3 RIMS4 RIPPLY2 RIT2 RLF RND1 RND2 RNF112 RNF152 RNF157 RNF180 RNF19B RNF208 RNF227 ROBO2 RPAP2 RPRD1A RPRM RPS6KA6 RPS6KL1 RSBN1 RTBDN RTL1 RTL9 RTN1 RTN4R RTN4RL1 RTP1 RTP5 RUBCNL RUFY3 RUNDC3A RUNDC3B RUNX1T1 RYR1 RYR2 RYR3 SAMD10 SAMD12 SAMD14 SARM1 SATL1 SBF1 SBK1 SCAI SCAMP1 SCAMP5 SCAND3 SCAPER SCD5 SCG2 SCG3 SCML4 SCN1A SCN2A SCN3A SCN3B SCN7A SCNN1B SCNN1G SCRT1 SCTR SDCBP2 SDR9C7 SEC11C SEC14L5 SEC31B SEC61A2 SEMA3F SEMA4A SEMA6B SEMA6C SEPTIN12 SEPTIN3 SEPTIN4 SEPTIN5 SEPTIN6 SERP2 SERPINF2 SERPINI1 SETBP1 SEZ6 SEZ6L2 SFMBT2 SFRP5 SFTPA2 SFTPD SGIP1 SGK2 SGSM1 SH2B2 SH2D3C SH2D5 SH3GL2 SH3GL3 SHANK1 SHANK2 SHANK3 SHD SHF SHISA7 SHISAL1 SHISAL2A SHROOM2 SHTN1 SIAH3 SIDT1 SIGLEC1 SLC10A5 SLC12A1 SLC12A5 SLC12A6 SLC16A14 SLC17A6 SLC17A7 SLC17A8 SLC18B1 SLC1A1 SLC1A4 SLC22A1 SLC22A14 SLC24A3 SLC25A14 SLC25A27 SLC25A36 SLC25A41 SLC27A2 SLC2A13 SLC30A10 SLC34A2 SLC35E2B SLC35F4 SLC35G5 SLC37A1 SLC45A2 SLC4A10 SLC4A3 SLC4A5 SLC4A8 SLC5A2 SLC5A7 SLC6A1 SLC6A12 SLC6A20 SLC6A7 SLC7A14 SLC7A4 SLC8A2 SLC8A3 SLC9A6 SLC9B2 SLCO5A1 SLFNL1 SLIT1 SLITRK1 SLITRK2 SLITRK3 SLITRK5 SLX4IP SMAP2 SMARCD3 SMIM10L2A SMIM10L2B SMIM13 SMIM17 SMIM18 SMIM32 SMIM38 SMPD3 SMYD1 SNAP25 SNAP91 SNCB SNCG SNORC SNPH SNX10 SNX22 SNX30 SNX32 SNX4 SOBP SOCS7 SOWAHA SOX14 SOX4 SPAG4 SPAST SPDYE1 SPDYE16 SPDYE18 SPDYE8 SPIN1 SPIN3 SPINT1 SPINT2 SPIRE2 SPNS2 SPOCK3 SPPL2C SPTB SPTBN2 SPTBN4 SRCIN1 SRGAP3 SRPK3 SRRM3 SRRM4 SS18L1 SSBP2 SSTR1 SSTR2 SSTR3 ST18 ST3GAL5 ST6GAL2 ST8SIA1 ST8SIA2 ST8SIA3 ST8SIA6 STAT4 STAU2 STK31 STK32A STKLD1 STMN2 STMN3 STMN4 STRC STRIP1 STUM STX1A STX1B STXBP1 STXBP5L STYK1 SULT4A1 SUSD4 SV2A SV2B SVOP SYCP2L SYN1 SYN2 SYN3 SYNGR1 SYNGR3 SYP SYT1 SYT13 SYT16 SYT3 SYT4 SYT5 SYT7 SYT9 TAB3 TAC1 TAFA1 TAFA2 TAL1 TAOK3 TAS1R3 TAS2R4 TBC1D12 TBC1D14 TBC1D24 TBC1D30 TBC1D8 TBC1D9 TBCC TCAP TCEAL2 TCEAL6 TCEAL7 TCF20 TCHH TDRD12 TDRD6 TECTA TENM1 TENT4B TERF2IP TESK1 TFR2 TGM1 THAP2 THSD7A TIGIT TLCD3B TLR10 TM2D3 TMC2 TMCC2 TMEFF2 TMEM130 TMEM143 TMEM145 TMEM14A TMEM150C TMEM151A TMEM151B TMEM161B TMEM179 TMEM196 TMEM229A TMEM240 TMEM266 TMEM271 TMEM272 TMEM35A TMEM63C TMEM74 TMEM74B TMEM91 TMOD2 TNKS TNNI1 TNR TNRC6C TNXB TOMM40L TPO TPTEP2-CSNK1E TRAPPC9 TRIM2 TRIM23 TRIM3 TRIM36 TRIM37 TRIM46 TRIM47 TRIM66 TRIM67 TRIM7 TRIM72 TRIM9 TRIO TRMT9B TRO TRPC5 TRPC7 TRPM2 TRPM3 TRPV1 TRUB1 TSHZ2 TSPAN13 TSPAN7 TSPOAP1 TSPYL4 TTBK1 TTBK2 TTC3 TTC39A TTC9 TTC9B TTN TTYH1 TTYH2 TUB TUBA1A TUBB2A TUBB2B TUBB3 TUBB4A TXNDC16 UBAP1L UBE2QL1 UBXN2B ULK2 UNC119 UNC13A UNC5A UNC5D UNC79 UNC80 USP11 USP27X USP31 USP35 UTP14C VAMP2 VASH2 VAT1L VHL VHLL VMA21 VMO1 VPS33B VPS37D VPS50 VPS9D1 VSNL1 VSTM2A VSTM2B VSTM2L VSX2 VWA5B2 VWC2 VWC2L WDR17 WDR37 WDR47 WDR7 WDR97 WNK2 WNT10B WNT4 WNT7A WNT8A WSB2 XK XKR4 XKR7 YBX2 YJEFN3 YWHAG YWHAH ZBTB11 ZBTB44 ZBTB46 ZBTB6 ZBTB8B ZC2HC1A ZC3H12C ZC3H6 ZCCHC12 ZCCHC18 ZDHHC11B ZDHHC17 ZDHHC21 ZDHHC22 ZDHHC23 ZFP1 ZFP14 ZFP2 ZFP28 ZFP30 ZFP37 ZFP82 ZFR2 ZFYVE9 ZG16 ZGLP1 ZMIZ1 ZMIZ2 ZNF10 ZNF133 ZNF136 ZNF165 ZNF177 ZNF229 ZNF23 ZNF25 ZNF250 ZNF285 ZNF30 ZNF304 ZNF324 ZNF324B ZNF329 ZNF33A ZNF33B ZNF34 ZNF382 ZNF385B ZNF398 ZNF417 ZNF420 ZNF428 ZNF429 ZNF445 ZNF454 ZNF461 ZNF467 ZNF471 ZNF490 ZNF493 ZNF510 ZNF512 ZNF521 ZNF527 ZNF528 ZNF534 ZNF536 ZNF540 ZNF546 ZNF547 ZNF554 ZNF555 ZNF559-ZNF177 ZNF568 ZNF570 ZNF571 ZNF578 ZNF583 ZNF608 ZNF613 ZNF630 ZNF641 ZNF653 ZNF667 ZNF697 ZNF704 ZNF711 ZNF713 ZNF737 ZNF770 ZNF771 ZNF772 ZNF793 ZNF804B ZNF821 ZNF836 ZNF84 ZNF853 ZNF879 ZNF883 ZNRF1 ZNRF4 ZRANB1 ZSWIM5 ZXDB ZYG11B

Column: 41598_2025_89334_MOESM5_ESM.xlsx-MECP2-fromNode
Genes (543): ABCC5 ABHD10 ABHD16A ABI2 ACAT1 ACBD6 ACD ACOT7 ACRBP ACSF3 ACTR10 ACTR1A ACTR3B ACTR6 ADAR ADCK5 ADCY3 ADGRF3 ADPRHL1 AGAP5 AGAP6 AGK AKAP8L AKR7L ALAS1 ALKBH4 ALKBH7 ALS2 AMACR AMBRA1 AMER1 ANAPC13 ANK3 ANKMY1 ANKRD17 ANKRD18A ANKRD23 ANKRD54 AP1M1 AP3S1 APBB2 APOO APPBP2 AREL1 ARF5 ARFGAP2 ARHGAP21 ARHGAP26 ARHGAP32 ARHGEF10L ARHGEF11 ARHGEF26 ARID1B ARID4B ARL17B ARL3 ARL6IP1 ARMC1 ARMC12 ARMC5 ARMC8 ARMCX5-GPRASP2 ARPC4-TTLL3 ARRB2 ARVCF ASAH2 ASAH2B ASB12 ASB13 ASB6 ATF7IP ATG12 ATG16L1 ATG4B ATMIN ATN1 ATP1B3 ATP23 ATP5F1A ATP5F1B ATP7B ATXN10 ATXN2L ATXN7L1 ATXN7L2 ATXN7L3 ATXN7L3B AURKC AVL9 AZIN1 B3GALNT1 B3GALT6 B4GALT2 BAAT BAG4 BAHD1 BAP1 BBS7 BCAS4 BCL9 BCS1L BEND7 BEX3 BIN1 BOD1L1 BPTF BRAP BRD3 BRICD5 BRMS1L BRWD3 BTBD2 BTBD3 BTBD6 BTF3L4 C16orf46 C17orf107 C17orf58 C17orf75 C19orf12 C1orf159 C1orf216 C1orf232 C22orf39 C2CD5 C2orf68 C2orf69 C3orf18 C3orf62 C6orf136 C8orf33 C9orf43 CABLES2 CACFD1 CAMK2N1 CAMKK2 CAND2 CAPN10 CAPN5 CARD14 CASC3 CBLB CBLL1 CCDC120 CCDC125 CCDC157 CCDC3 CCDC57 CCDC90B CCDC93 CCNB3 CCNG2 CCNQ CCP110 CDAN1 CDC42EP4 CDH3 CDIN1 CDK10 CDK16 CDK19 CDK3 CDK9 CEBPG CEL CELF2 CELSR2 CEP120 CEP250 CEP290 CEP68 CFAP20 CFDP1 CGGBP1 CHKA CHKB CHMP1A CHMP7 CHST11 CIAO1 CIAO3 CIB2 CIC CILK1 CIPC CIRBP CISD2 CLASP1 CLDN15 CLEC2D CLGN CLK1 CLPX CLTRN CMAS CNNM4 CNOT6L CNOT8 CNTFR COA3 COA7 COMMD2 COMMD7 COMMD9 COP1 COPRS COQ10A COQ7 CORO7 COX19 COX20 CPT1B CPT1C CPTP CRCP CREBBP CRK CRY1 CSNK1E CTBP1 CTRL CTTNBP2NL CTXN1 CUL2 CUL7 CX3CL1 CYCS CYP2R1 CYTH1 DAGLA DCAF7 DCK DCST2 DCTN1 DCUN1D1 DCUN1D2 DCUN1D4 DDAH1 DDHD2 DDX17 DEDD DEDD2 DENND2A DENND4B DFFB DGAT1 DGKZ DHPS DIPK1B DIS3L2 DIXDC1 DLG5 DLGAP4 DLL1 DMAP1 DMTF1 DNAJA2 DNAJB6 DNHD1 DOK3 DPYSL5 DQX1 DTD1 DUS2 DUS4L DUSP28 DUSP7 DXO DYNC1I2 DYNLL2 DYRK1A DYRK2 DZANK1 E4F1 EAF1 ECPAS ECSIT EEFSEC EFCC1 EHBP1 EID2 EIF4G2 ELAPOR2 ELF2 ELMO2 ELP1 ELP3 ENGASE ENTPD6 ENTREP2 EPC1 EPC2 EPN1 EPS15L1 ERCC2 ESPNL ESS2 EXOC2 EXOC7 F7 FAAP100 FAM110A FAM13B FAM156A FAM168B FAM174B FAM193A FAM193B FAM20B FAM216A FAM219B FAM222B FAM32A FAM53B FAM89B FAR2 FARP1 FBRSL1 FBXL18 FBXL19 FBXL22 FBXL5 FBXO11 FBXO16 FBXO38 FBXO45 FER1L5 FGFR4 FHOD3 FIGN FKBP11 FKBP4 FMNL2 FMR1 FNIP2 FOXJ3 FOXK1 FOXK2 FOXP3 FOXRED2 FRAT2 FUT8 FXR2 FYN FZR1 G3BP2 GABRR2 GAL3ST3 GAL3ST4 GALT GATAD2B GATB GATC GBA2 GDF11 GFI1 GGA3 GIGYF2 GK GNB1 GNE GNL1 GNMT GOLGA6L10 GOLGA6L9 GOT1 GPAM GPATCH11 GPATCH2L GPHRB GPI GPR161 GPRC5C GPT2 GRAMD1A GRIPAP1 GRK2 GRK5 GRK6 GRPEL2 GSDMB GSK3A GSK3B GSPT2 GTF2IRD1 GTPBP1 HARS2 HDAC10 HDAC6 HDIP1 HERC2 HEXD HHIPL1 HIPK2 HMOX2 HNRNPA1L2 HNRNPH2 HRAS HS6ST1 HSBP1 HSF2 HSPA1L HTRA2 IDH3A IFT140 IFT52 IKZF4 IL18BP IMPDH1 INPP1 INPP5A INTU IP6K1 IP6K2 IPO9 IRF2BP1 ISCA1 JMJD7 JUP KANSL1 KAT2A KAT5 KAT6A KAT8 KATNB1 KBTBD4 KCMF1 KCTD3 KCTD5 KDM3B KDM5B KDM6B KHDRBS3 KIAA1143 KIAA1549 KIAA1958 KIFBP KLC2 KLC4 KLF11 KLF7 KLHDC3 KLHL17 KLHL18 KLHL3 KLHL42 KLHL7 KMT2A KMT2B KMT5B KPNA1 KPNA4 KRABD3 KRABD4 KRAS KSR1 LARGE1 LARP1B LARS2 LASP1NB LATS1 LCLAT1 LCMT1 LDB1 LDOC1 LEMD1 LEMD3 LETM1 LGALSL LGI2 LIG4 LIME1 LIN37 LIPE LMTK2 LNP1 LONRF1 LPIN2 LRCH1 LRFN3 LRIF1 LRIG1 LRIG2 LRP8 LRRC14 LRRC27 LRRC28 LRRC3 LRRC37A2 LRRC4 LRRC47 LRRC75B LRRC8C LRRTM3 LSM14B LY6G5C LYG1 LYPD6 LYSMD4 LZIC MACO1 MAD1L1 MAGED2 MAGI2 MAGI3 MAMDC4 MAML3 MAMLD1 MAP1S MAP2K4 MAP3K12 MAP4K1 MAP6D1 MAPK11 MARCHF5 MARCHF6 MARCKS MARK3 MAU2 MBD1 MC1R MCAT MCCC1 MCRIP1 MDH1 MEAF6 MECP2 MTRFR MYG1 PEX39 PSME3IP1 RIMOC1 SPMIP4 STEEP1 TEKTIP1 TRAPPC14 TSLIG2 UQCC6 YJU2B ZBED11 ZBED8L ZFTA ZNG1F
